Source: Rummagene, which extracts columns of genes from supplementary tables. Genes are given as human symbols even where the study used another organism, and not in the table's order.

Genes (1000): AADAT, ABAT, ABCA10, ABCA9, ABCC2, ABCC6, ABCG2, ABI3BP, ABLIM3, ACAP1, ACBD7, ACKR1, ACKR2, ACOX2, ACSL6, ACSS3, ACTG2, ACVR1C, ADAMDEC1, ADAMTS10, ADAMTS14, ADAMTS17, ADAMTS3, ADAMTS4, ADAMTS6, ADCY5, ADD2, ADGRB2, ADGRD1, ADGRG2, ADGRG6, ADIRF, ADM, ADORA1, AFF3, AGBL2, AIFM3, AIM2, AJAP1, AK5, AK7, AKR1C1, ALDH1A2, ALDH3B2, ALOX15B, AMPH, ANGPTL4, ANKRD22, ANLN, ANO7, ANPEP, ANXA3, ANXA9, AOX1, APBA2, APLN, APLP1, APOD, APOL4, AQP3, AQP9, AR, AREG, ARHGEF4, ARL17B, ARMC12, ARMCX2, ARMCX6, ARNT2, ASB2, ASPA, ASPM, ASPNAT, ASPRV1, ASS1, ATOH8, ATP2A3, ATP6V1B1, ATP6V1C2, ATP8A2, AURKB, AZGP1, B4GALNT3, BAALC, BAMBI, BARX2, BATF2, BCAM, BCL11A, BCL11B, BCL2A1, BEND7, BEX2, BIRC5, BMP4, BMX, BNIPL, BRSK1, BSN, BTC, BUB1, C11orf65, C11orf96, C19orf33, C1QTNF2, C1orf116, C1orf226, C4A, C4B, C5AR2, C7, C8orf48, C8orf88, C9orf152, CA11, CA12, CA2, CA3, CA8, CABP4, CACNA1A, CACNA1H, CACNA2D2, CACNA2D3, CACNB4, CALB2, CAMK2N1, CAPN13, CAPN8, CARD10, CASQ2, CBX2, CCDC170, CCDC74A, CCDC74B, CCDC85B, CCDC88B, CCL22, CCL5, CCNB2, CCNI2, CCNJL, CCR2, CCR7, CD24, CD27, CD36, CD37, CD38, CD48, CD52, CD74, CD96, CDC20, CDC25C, CDC42EP5, CDC45, CDCA5, CDCA7, CDH2, CDH3, CDH6, CDHR3, CDK3, CDKN2A, CDKN2B, CDT1, CEACAM6, CENPE, CENPF, CENPV, CENPW, CEP55, CES1, CES3, CES4A, CFAP157, CFAP43, CFAP57, CFB, CFD, CFI, CHAC1, CHAD, CHI3L1, CHI3L2, CHRDL1, CHST1, CHTF18, CILP, CIMAP1B, CIMAP3, CIT, CITED4, CKAP2L, CKB, CLDN1, CLEC3B, CLGN, CLIC6, CLMB, CLSTN2, CLU, CLUL1, CNKSR3, CNTN1, CNTN4, CNTNAP3B, COCH, COL11A2, COL13A1, COL14A1, COL17A1, COL1A2, COL22A1, COL24A1, COL25A1, COL28A1, COL4A5, COL9A2, CORIN, CORO1A, CORO6, COX6C, COXFA4L2, CPAMD8, CPED1, CPNE7, CPS1, CRACR2A, CREB3L1, CREB5, CRISPLD1, CRYAB, CSF2RB, CSTA, CTHRC1, CTSV, CTTNBP2, CX3CR1, CXCL10, CXCL11, CXCL14, CXCL8, CXCL9, CYBA, CYBB, CYP26B1, CYP39A1, CYP4X1, DCLK1, DDIT4L, DERL3, DGAT2, DIO2, DIRAS1, DIRAS3, DISP2, DLG2, DLGAP5, DMKN, DNAH2, DNAH6, DNAH7, DNAJC12, DNAJC22, DNASE1L3, DPEP2, DPYSL4, DQX1, DRC12, DRC2, DRC3, DRP2, DSC2, DTNA, DTX1, DUOX1, DUSP4, E2F2, EBF2, EBF4, ECM1, EDARADD, EDIL3, EDN1, EFHC2, EFNA5, EFS, EGF, EGFL6, EGFR, EGLN3, EGR3, EHF, ELN, ELOVL2, ELOVL4, EME1, EMID1, EMILIN2, ENOX1, ENPP5, ENTPD3, ENTREP1, EOMES, EPB41L4A, EPHA10, EPHA3, EPHB6, EPHX3, EPHX4, EPPK1, ERBB2, ERP27, ESCO2, ESPN, ESR1, ETV4, ETV7, EYA2, F13A1, F2RL2, F3, FADS2, FAM110C, FAM131B, FAM169A, FAM234B, FAM47E, FAM78B, FAP, FAT2, FBLN7, FBN2, FBXL13, FBXL16, FBXO15, FBXO2, FBXO41, FCGBP, FCGR2A, FCGR2B, FCRLB, FGF1, FGF11, FGF13, FGF2, FGFR3, FGFR4, FLNC, FMO1, FMO2, FMO3, FMO5, FNDC1, FOSB, FOXA1, FOXC1, FOXM1, FOXP2, FOXP3, FRAS1, FRMD5, FRZB, FSIP2, FST, G0S2, GABRE, GABRP, GADD45G, GAL3ST4, GALNT14, GALNT16, GALNT3, GALNT5, GALNT6, GAMT, GATA2, GATA3, GBP5, GCNT4, GCOM1, GDAP1, GHR, GJA1, GJB2, GJD3, GLDN, GLRB, GMPR, GNAO1, GPAT3, GPC2, GPC3, GPIHBP1, GPR137C, GPR161, GPR27, GPR3, GPR63, GPRC5A, GPRC5C, GPSM1, GRAP2, GRB14, GRB7, GREB1, GREB1L, GSTM3, GSTP1, GSTT2B, GTSE1, GULP1, GYG2, HACD1, HAGHL, HAL, HAPLN3, HAS2, HDX, HIC2, HJURP, HLA-C, HLA-DOB, HLA-DPA1, HLA-DPB1, HLA-DQA1, HLA-DRA, HLA-DRB1, HLF, HMCN1, HOXA10, HOXA7, HOXA9, HOXB2, HOXB3, HOXB6, HPDL, HPGD, HPX, HR, HRH2, HSD17B11, HSD17B14, HSH2D, HSPA2, HSPB8, HVCN1, IFI27, IFI6, IFITM10, IGDCC4, IGF1, IGF1R, IGF2, IGF2BP2, IGFBP2, IGFBP5, IGSF9B, IL12RB2, IL20RA, IL21R, IL33, IL33R, IL34, IL6, ILDR2, INHA, INHBA, INPP5J, IRF4, IRS1, ISG15, ITGAX, ITGB8, ITK, JAK3, KALRN, KANK3, KCNC3, KCND3, KCNE4, KCNIP2, KCNJ10, KCNJ11, KCNJ12, KCNK1, KCNK5, KCTD14, KHDC1, KIAA1549L, KIF14, KIF18B, KIF20A, KIF2C, KIF4A, KIF5C, KIT, KITLG, KLB, KLC3, KLF15, KLF5, KLHDC7B, KLHL13, KLHL35, KLHL6, KMO, KRT15, KRT17, KRT19, KRT23, KRT7, KRT80, KYNU, L3MBTL1, LAD1, LAG3, LAMA2, LAMA3, LAMB3, LAMC2, LAMP5, LANCL3, LAYN, LDHD, LEF1, LIN7A, LINGO1, LIPG, LIPH, LMO3, LMOD1, LMX1B, LONRF2, LRG1, LRRC17, LRRC46, LRRN2, LRRN4CL, LTB, LTF, LURAP1L, LVRN, LYNX1, LYPD6, MACROD2, MAOA, MAOB, MAP10, MAP7D2, MAPK10, MAPK8IP2, MAPT, MATN3, MDFI, MDH1B, MEGF10, MESP1, MEST, METRN, MFAP4, MFAP5, MGAM, MGP, MGST1, MKI67, MKX, MLPH, MMP11, MMP12, MMP16, MMP7, MOXD1, MPP2, MPV17L, MPZ, MT1E, MTFR2, MUC1, MUC20, MYB, MYBL2, MYCBPAP, MYH11, MYH14, MYL9, MYO1G, MYOM2, MZB1, NAT1, NAV3, NCALD, NCAM1, NEK10, NEK2, NELL2, NES, NFASC, NGFR, NKAIN1, NKD2, NKX3-1, NLRP1, NLRP3, NNAT, NOS1AP, NOVA1, NPNT, NPR3, NPY1R, NR2F1, NR3C2, NRAS, NRCAM, NRG1, NRIP3, NRXN3, NTN4, NTRK2, NUDT8, NXPH3, OASL, OLFM1, OLFML3, OMD, OPLAH, OSR1, P3H3, PADI2, PAK3, PALM, PAMR1, PARD6A, PAX8, PCBP3, PCDHB16, PCDHB4, PCDHB7, PCDHB9, PCDHGA10, PCDHGA2, PCDHGA7, PCDHGB5, PCLO, PCOLCE2, PCSK6, PDE6B, PDGFRA, PDZK1, PDZRN3, PEG10, PFKFB1, PGAP3, PGBD5, PGCKA1, PGM5, PHGDH, PHLDA2, PHLDB2, PHYHD1, PI15, PIEZO2, PIF1, PITX1, PKIA, PKIB, PLA2G7, PLAC8, PLAG1, PLAT, PLCB1, PLCB4, PLCD4, PLCH2, PLCL1, PLCXD2, PLEKHB1, PLEKHG6, PLIN1, PLIN4, PLIN5, PLK1, PLPP4, PLTP, PLXNA4, PODNL1, PODXL2, PON3, POSTN, PPARGC1A, PPEF1, PPFIA4, PPM1J, PPP1R1B, PPP1R3C, PREX2, PRKAA2, PRKACB, PRKCB, PRR15L, PRR4, PRRT2, PRSS16, PRSS23, PSAT1, PSD3, PTGIS, PTGS2, PTHLH, PTPRC, PTPRN2, PYHIN1, QPCT, QPRT, RAB26, RAB27B, RAB33A, RAB3B, RAD54L, RAI2, RAMP1, RANBP3L, RARRES1, RASD1, RASD2, RASGRF1, RASIP1, RASSF6, RBM11, RBM20, RBP4, RBP5, RCAN2, RCN3, RCOR2, RDH10, RECQL4, REEP1, REEP2, REEP6, RERG, RET, RGMA, RGPD2, RGS5, RGS9, RHBDL2, RHOF, RIC3, RIPK3, RIPPLY3, RND1, RND2, RNF128, RNF150, RNF223, RPL17-C18orf32, RRM2, RSPH1, RSPO3, RTKN2, RTN1, RTN4R, RUMY2, RUMY4, RUNX3, RYR1, S100A1, S100A14, S100A2, S100A8, S100A9, S100P, SAA1, SAMD13, SAMD15, SAMD5, SBSPON, SCD, SCG2, SCIN, SCNN1A, SCNN1B, SCO2, SCUBE1, SCUBE2, SCUBE3, SDR42E1, SECTM1, SELL, SEMA3A, SEMA3B, SEMA6D, SEMA7A, SERF1A, SERHL2, SERPINA1, SERPINA3, SERPINA5, SEZ6L2, SFN, SFRP1, SGCD, SGK2, SGPP2, SGSM1, SH3BGRL2, SHANK2, SHC4, SHCBP1, SHISA2, SHROOM1, SHROOM4, SIDT1, SIM2, SIRPB1, SIX1, SIX2, SLAMF7, SLC16A6, SLC16A9, SLC17A9, SLC1A1, SLC1A2, SLC28A3, SLC29A4, SLC39A6, SLC40A1, SLC4A11, SLC4A8, SLC51A, SLC7A2, SLC7A5, SLCO2A1, SLCO4A1, SLIT3, SLITRK4, SLPI, SMIM10L2A, SMIM22, SMIM5, SMKR1, SMO, SMOC1, SNAI3, SNCAIP, SNCG, SNPH, SNRPN, SOD3, SORCS2, SOX15, SOX6, SOX9, SPAG5, SPARCL1, SPATA18, SPC24, SPC25, SPDYE2, SPNS2, SPOCD1, SPOCK1, SPTBN4, SRPX2, SRRM3, SSTR2, ST6GALNAC2, ST6GALNAC5, ST8SIA1, STARD10, STC1, STC2, STEAP4, STK32B, STOX1, STOX2, STRA6, STX1B, STYK1, SULT1C2, SUSD2, SUSD3, SUSD4, SUSD5, SYBU, SYCP2, SYNM, SYP, SYT1, SYT12, SYT17, TAGLN, TAT, TBC1D9, TBX15, TCF7L1, TDO2, TDRD9, TF, TFCP2L1, TFPI2, TGFA, TGFB2, TGFBR3, THBS4, THSD4, THSD7A, THY1, TK1, TLDC2, TMC5, TMCC2, TMEM106A, TMEM139, TMEM150C, TMEM158, TMEM176B, TMEM200B, TMEM26, TMEM47, TMEM63C, TMPRSS13, TMSB15A, TNC, TNFRSF10C, TNFRSF11B, TNFRSF13C, TNFRSF19, TNNI2, TNNT1, TNS4, TNXB, TOP2A, TOX, TP63, TPH1, TPRG1, TREM2, TRIM17, TRIM29, TRIM36, TRIM9, TRO, TROAP, TSPAN1, TSPYL5, TTK, TTLL7, TUBAL3, TUBB2B, TUBB3, UBD, UBE2C, UCHL1, UCP2, ULBP3, UNC13A, UNC5C, USP2, VANGL2, VASH2, VCAM1, VSNL1, VWA2, WNK2, WNK3, WNK4, WNT11, WNT3, WNT4, WNT5A, WNT7B, XK, YPEL4, ZBTB16, ZBTB18, ZBTB20, ZDBF2, ZDHHC15, ZFP28, ZIK1, ZMAT1, ZNF214, ZNF229, ZNF347, ZNF385C, ZNF385D, ZNF423, ZNF471, ZNF626, ZNF662, ZNF703, ZNF711, ZNF737, ZNF750, ZNF90, ZSWIM5
Column: 13058_2022_1565_MOESM3_ESM.xlsx-1000_Genes_Z_score_Matrix-Z-scores_of_expression_from_1_000_genes_with_the_highest_variance_across_SUM102PT_and_CPTAC_breast_patient_tumors
Caption: properties during DCIS, we turned to a basal-like and DCIS-like cell line model, SUM102PT [**3**]  Additional file 3: Table S2. NRAS-silencing induced a switch from basal to luminal gene expression pattern in SUM102PT cells as measured by RNA-seq

Genes (1000): AADAT, ABAT, ABCC2, ABCC4, ABCC6, ABI3BP, ABLIM3, ABTB3, ACADSB, ACAP1, ACBD7, ACKR2, ACOX2, ACSL6, ACSS3, ACVR1C, ADAM12, ADAM32, ADAM33, ADAMTS17, ADAMTS3, ADCY5, ADD2, ADGRB2, ADGRD1, ADGRG2, ADGRG6, ADIRF, ADM, ADORA1, ADORA2B, ADRA2A, AFF3, AHNAK2, AJAP1, AK7, AKR1C1, AKR1E2, ALDH1A2, ALDH3B2, ALOX15B, AMPH, AMZ1, ANGPTL4, ANKRD35, ANO1, ANO7, ANPEP, ANXA3, ANXA9, AOC3, AOX1, APBA2, APLN, APLP1, APOD, APOL4, AQP3, AR, AREG, ARHGEF4, ARL17B, ARNT2, ARSJ, ASB2, ASB9, ASPNAT, ASS1, ATG9B, ATP2A3, ATP6V1B1, ATP6V1C2, ATP6V1G2, AZGP1, B3GALT5, B4GALNT3, BAALC, BAMBI, BARX2, BATF2, BCAM, BCAS1, BCL11A, BCL11B, BEND7, BEX2, BIRC3, BMAL2, BMP2, BMP4, BNIPL, BRSK1, BSN, BST2, BTC, BTNL9, C11orf96, C14orf132, C16orf89, C19orf33, C1QTNF2, C1orf116, C1orf226, C4A, C4B, C5AR2, C9orf152, CA11, CA12, CA2, CA8, CABP4, CACNA1H, CACNA2D2, CACNA2D3, CACNB4, CALB2, CAMK2N1, CAND2, CAPN13, CAPN8, CAPS, CBFA2T3, CBX2, CCDC150, CCDC74B, CCDC85B, CCDC88B, CCL22, CCL5, CCNE1, CCNI2, CCNJL, CCR2, CCR4, CCR7, CD109, CD200R1, CD22, CD24, CD36, CD38, CD8B, CDC20, CDC42EP5, CDCA2, CDCA7, CDH26, CDH3, CDHR3, CDKN2A, CDON, CDT1, CEACAM6, CELSR3, CEMIP, CENPV, CEP126, CES1, CES3, CFAP157, CFAP43, CFAP54, CFAP57, CFB, CFD, CHAC1, CHAD, CHI3L1, CHI3L2, CHIT1, CHRD, CHRDL1, CHST1, CHTF18, CIB2, CILP2, CIMAP1B, CIMAP3, CIROZ, CITED4, CKB, CLCN4, CLDN1, CLDN11, CLDN3, CLGN, CLIC6, CLMB, CLSTN2, CLU, CLUL1, CMYA5, CNKSR3, CNTN1, CNTN4, CNTNAP3B, COCH, COL11A2, COL14A1, COL17A1, COL1A1, COL1A2, COL22A1, COL28A1, COL4A5, COL6A3, COL7A1, COL8A2, COL9A2, COMTD1, CORIN, CORO1A, CORO2B, CORO6, COX6C, COXFA4L2, CP, CPAMD8, CPNE7, CPS1, CRABP2, CRACR2A, CRAT, CREB3L1, CRIP1, CRISPLD1, CRYAB, CSF2RB, CSMD2, CSTA, CTF1, CTSV, CX3CL1, CX3CR1, CXCL10, CXCL11, CXCL13, CXCL2, CXCL8, CYP26B1, CYP2J2, CYP2S1, CYP39A1, CYP4X1, DCLK1, DCPH1, DDIT4L, DGAT2, DHRS9, DIO2, DIRAS1, DIRAS3, DISP2, DMKN, DNAH2, DNAH6, DNAH7, DNAJC12, DNAJC22, DNALI1, DOC2B, DOCK3, DPP4, DPYSL4, DQX1, DRC3, DSC2, DUOX1, DUSP4, E2F2, E2F8, EBF4, EBI3, ECM1, EDARADD, EFEMP1, EFHC2, EFNA5, EFNB3, EFR3B, EGF, EGFR, EGLN3, EGR3, EHF, ELN, ELOVL2, ELOVL4, EMID1, ENPP3, ENPP5, ENTPD3, ENTREP1, EOMES, EPB41L4A, EPHA10, EPHB6, EPHX4, EPPK1, ERAP2, ERBB2, ERP27, ESPN, ESR1, ESRRG, ETV4, ETV7, EVL, EYA2, FABP5, FADS2, FAM107A, FAM110C, FAM131B, FAM167A, FAM169A, FAM171A1, FAM180A, FAM234B, FAM47E, FANK1, FAT2, FAT4, FAXDC2, FBN2, FBXL16, FBXO15, FBXO2, FCGBP, FCRLB, FGD3, FGF11, FGF12, FGF13, FGF2, FGFR2, FGFR3, FGFR4, FHL1, FIBIN, FKBP5, FLNC, FMO1, FMO2, FMO3, FMO5, FMOD, FN1, FOSB, FOXA1, FOXC1, FOXP2, FRAS1, FRMD5, FSCN1, FSIP2, FST, FZD8, G0S2, GABRD, GABRE, GABRP, GADD45G, GALNT14, GALNT16, GALNT3, GALNT5, GALNT6, GAMT, GAS1, GATA2, GATA3, GBP1, GBP5, GCNT2, GCNT4, GCOM1, GDAP1, GDF9, GDPD3, GHR, GJB2, GLI2, GLIPR1L2, GLRB, GNA14, GNAO1, GOLGA7B, GPAT2, GPC2, GPC3, GPC4, GPD1, GPER1, GPR160, GPR27, GPR3, GPR37, GPR63, GPRC5A, GPRC5C, GRB14, GRB7, GREB1, GREB1L, GSC, GSDMB, GSTM3, GSTT2B, GUCY1A2, GULP1, GXYLT2, GYG2, HACD1, HAGHL, HAL, HAPLN3, HCAR2, HLA-C, HLA-DOB, HLA-DQA1, HLA-DRB1, HLF, HOXA10, HOXA5, HOXA7, HOXB2, HOXB3, HOXB4, HOXB5, HOXB6, HPGD, HPX, HR, HSH2D, HSPA2, HSPB1, HSPB7, HSPB8, HTRA3, HUNK, ID4, IFI27, IFI44L, IFI6, IFIT1, IFITM10, IGF1R, IGF2, IGF2BP2, IGFBP2, IGFBP5, IGSF9B, IKZF3, IL12RB2, IL1RN, IL20RA, IL21R, IL27RA, IL2RG, IL32, IL33, IL34, ILDR2, INHA, INHBA, INHBB, INPP4B, INPP5J, IPCEF1, IRS1, ISG15, ISM1, ITGB8, ITIH4, JAK3, KAZALD1, KCNC3, KCND2, KCND3, KCNE4, KCNIP3, KCNJ11, KCNJ12, KCNJ15, KCNK1, KCNK12, KCNK5, KCNN4, KCTD14, KHDC1, KIF5C, KIT, KITLG, KLB, KLC3, KLF15, KLF5, KLHDC7B, KLHL35, KMO, KRT15, KRT17, KRT19, KRT23, KRT7, KRT80, KYNU, LAD1, LAG3, LAMA3, LAMB3, LAMC2, LANCL3, LCK, LDHB, LDHD, LETM2, LIF, LINGO1, LIPG, LIPH, LMOD1, LMX1B, LONRF2, LOXL4, LRFN4, LRG1, LRP2, LRRC46, LRRN1, LRRN2, LTB, LTF, LURAP1L, LVRN, LYNX1, LYPD6, LYZ, MACROD2, MAOA, MAP2, MAP7D2, MAPK10, MAPK8IP1, MAPK8IP2, MAPT, MARK1, MATN2, MATN3, MB, MDFI, MDH1B, MDK, MEF2B, MEGF10, MESP1, MEST, MET, METRN, MEX3A, MFSD2A, MGAM, MGAT3, MGP, MGST1, MIA, MID1, MKX, MLPH, MMP2, MMP25, MMP28, MMP7, MPP2, MPP7, MPV17L, MRPS30, MUC1, MUC20, MX1, MYB, MYBL1, MYBL2, MYCL, MYH11, MYH14, MYOM2, MYRF, MYZAP, MZB1, MZT2A, NALCN, NAPRT, NAT1, NAV3, NCAM1, NCKAP5, NDRG1, NEGR1, NEK10, NFAM1, NFASC, NFKBIZ, NGFR, NKAIN1, NKD2, NKX3-1, NME3, NMNAT3, NNAT, NOS1AP, NOSTRIN, NOVA1, NOX5, NPAS2, NPNT, NPR3, NPY1R, NR2F1, NR4A1, NRCAM, NRIP3, NRK, NRN1, NRXN2, NRXN3, NTN4, NTRK2, NUDT8, NXPH3, OASL, OGN, OLFM1, OLFM2, OLFML3, OMD, OPLAH, OSBPL6, OSGIN1, PADI2, PAK3, PALM, PALM3, PARD6B, PAX8, PCBP3, PCDH7, PCDHB16, PCDHB4, PCDHB5, PCDHB7, PCDHGA10, PCDHGA2, PCDHGA7, PCDHGB4, PCDHGB5, PCLO, PCOLCE2, PCSK6, PDE1A, PDE6B, PDK4, PDZD4, PDZK1, PEG10, PEG3, PFKP, PGAP3, PGBD5, PGCKA1, PHEX, PHGDH, PHLDA2, PI15, PIP5KL1, PITX1, PKIB, PLA2G7, PLAC8, PLAG1, PLAT, PLCB1, PLCB4, PLCD4, PLCH2, PLEKHB1, PLEKHG4B, PLEKHG6, PLEKHH2, PLIN1, PLIN4, PLIN5, PLXNA4, PM20D2, PMAIP1, PODNL1, PON3, PPARGC1A, PPFIA4, PPM1J, PPP1R1B, PPP1R3C, PRDM6, PRKAA2, PRKACB, PRKG2, PROM1, PRR36, PRR4, PRRT2, PRSS16, PSAT1, PSD3, PTGER2, PTGER3, PTGES, PTGS2, PTK6, PTPRN2, PYCARD, QPRT, RAB26, RAB27B, RAB36, RAB38, RAB39B, RAB3B, RADIL, RAI2, RARRES1, RASD1, RASD2, RASGEF1A, RASGRF1, RASGRP1, RASL10B, RASSF6, RBM11, RBM20, RBP1, RBP4, RBP5, RCOR2, RDH10, REEP1, REEP6, REPS2, RERG, RET, RGL3, RGMA, RGPD2, RGS2, RGS4, RGS5, RHOF, RIPPLY3, RND1, RNF128, RNF150, RNF157, RNF180, RNF223, ROR1, RPL17-C18orf32, RSPH1, RTN1, RTN4R, RTP4, RYR1, S100A1, S100A14, S100A2, S100A3, S100A8, S100A9, S100P, S1PR5, SAA1, SAMD13, SAMD15, SAMD5, SCARF2, SCD5, SCIN, SCNN1A, SCNN1B, SCO2, SCUBE1, SCUBE2, SCUBE3, SDR42E1, SEC14L2, SECTM1, SEMA3B, SEMA3C, SERF1A, SERHL2, SERPINA1, SERPINA3, SERPINA5, SERPINF2, SERPINI1, SESN3, SEZ6L2, SFN, SFRP1, SGPP2, SGSM1, SH3TC2, SHC2, SHC4, SHISA2, SHROOM1, SIDT1, SIM2, SIRPB1, SIX1, SIX2, SKAP1, SLAIN1, SLAMF7, SLC16A6, SLC16A8, SLC16A9, SLC1A1, SLC1A2, SLC24A3, SLC28A3, SLC29A4, SLC2A6, SLC38A3, SLC39A6, SLC40A1, SLC44A4, SLC4A11, SLC4A8, SLC51A, SLC67A1, SLC7A2, SLC7A5, SLC7A8, SLCO4A1, SLFN12, SLFN13, SLITRK4, SLPI, SMIM10L2A, SMIM22, SMKR1, SMOC1, SMOC2, SNCAIP, SNCG, SNPH, SOD3, SORBS2, SORCS2, SOX15, SOX6, SOX9, SPDEF, SPOCD1, SPP1, SPTBN4, SRCIN1, SRPK3, SRPX2, SRRM3, SSC5D, SSTR2, ST6GAL2, ST6GALNAC2, ST6GALNAC5, ST8SIA1, STARD10, STC1, STC2, STEAP4, STK32B, STON2, STOX1, STOX2, STRA6, SUGCT, SULT1C2, SUSD2, SUSD3, SUSD4, SUSD5, SYBU, SYCP2, SYNM, SYP, SYT1, SYT12, SYT17, SYTL2, SYTL4, TAS2R4, TAT, TBC1D10C, TBC1D9, TBX3, TCF7L1, TDO2, TDRD9, TF, TFCP2L1, TFPI2, TGFA, TGFB2, TGFBR3, THSD4, TIGIT, TMC5, TMCC2, TMEM108, TMEM139, TMEM150C, TMEM158, TMEM45A, TMEM45B, TMEM47, TMEM63C, TMOD1, TMPRSS13, TMSB15A, TNC, TNF, TNFRSF10C, TNFRSF11B, TNFRSF13C, TNFRSF9, TNFSF15, TNNI2, TNNT1, TNS4, TNXB, TOX, TP63, TPRG1, TREM1, TRIM29, TRIM36, TRIM7, TRIM9, TSPAN1, TUBB2B, TUBB3, TWIST2, UBD, UCHL1, ULBP3, UNC13A, UNC5C, USP2, VANGL2, VASH2, VNN1, VSNL1, VWA2, WDR97, WNK2, WNK4, WNT11, WNT3, WNT4, WNT5A, WNT7B, XBP1, XG, XK, ZBP1, ZBTB16, ZBTB18, ZBTB20, ZDBF2, ZDHHC2, ZG16B, ZNF208, ZNF214, ZNF229, ZNF257, ZNF311, ZNF365, ZNF385D, ZNF423, ZNF486, ZNF503, ZNF541, ZNF608, ZNF667, ZNF703, ZNF711, ZNF750, ZNF90, ZSWIM5
Column: 13058_2022_1565_MOESM4_ESM.xlsx-1000_genes_Z_score_Matrix-Z-scores_of_expression_from_1_000_genes_with_the_highest_variance_across_SUM225_cells_and_CPTAC_breast_patient_tumors
Caption: in a luminal DCIS model cell line SUM225 (Fig. 1B). RNA-seq data (Additional file **4**)  Additional file 4: Table S3. NRAS overexpression induces basal-like features in a human luminal DCIS model SUM225 cells

Paper: PMC9578182
